Gene lists read by software from the paper's tables and supplementary files (Rummagene). Names were converted to human gene symbols, whatever the organism studied; row order is not kept.

Genes (5): CHRNA7, GJA8, NDE1, PRRT2, SNAP29
Column: ACN3-9-1050-s007.docx-0-Epilepsy_candidate_gene
Caption: also looked for CNVs overlapping epilepsy hotspots previously identified in epileptic patients 41 (Table **S2**)  Table S2 Recurrent deletions' description from Watson et al  Click here for additional data file

Paper: PMC9268881
